Paper: PMC11090832 (part 1 of 2)
Gene lists read by software from the paper's tables and supplementary files (Rummagene). Names were converted to human gene symbols, whatever the organism studied; row order is not kept.

Column: 13402_2023_882_MOESM2_ESM.docx-0-Gene
Genes (5): ZNF114 GNG2 CD22 LGALSL NTRK2

Column: 13402_2023_882_MOESM4_ESM.xlsx-CACO-2_Bel_vs_DMSO-hgnc_symbol
Genes (274): LUM BOLA2B SLC47A1 SACS PCDH1 PHLDA2 FYN SOBP EIF3CL SETBP1 ALPP TAGLN PCSK1N RTBDN STARD4 TRPM6 MOK LEPR COL4A1 SLC25A27 GLB1L2 CD44 MEF2B AKAP6 DPEP1 SEPTIN6 DSCC1 SPN GOLT1B CCDC3 CENPH AMIGO2 LYZ C3orf18 CCDC183 TMEM63C GRIK4 ITGB3BP IFIT1 HTRA3 RRM2 LIPC CA13 ANKRD40CL GLIS3 F5 ETV5 DUSP9 MFSD6 IGF2 PLAGL1 HSD3B1 CENPQ MAPRE3 TTK FOSL1 PLK3 LRFN4 RBM20 EVL GRIN1 DACT3 S100A4 BRCA2 ANXA1 GATA4 KIAA0319 NPIPA2 STYK1 LGALS3BP ZFYVE28 TM4SF4 REPS2 ALDH1L2 ZNF273 PMEL ATP10B CD109 OLFML1 DNAAF19 ZNF92 VSIR CKB ST6GALNAC3 COL9A3 PDIK1L RMI1 KCNN4 ASNS NPHP1 STC1 ADGRG7 DLL3 PUS10 SERPINF1 ARHGDIB SLC7A4 SCPEP1 CFAP263 KCNH2 CPNE7 AMN1 DPYSL5 PRRT2 ANKLE1 WDR54 SPTB NPAS2 RUBCNL ADGRE2 SEMA4F SGO2 AKR1C2 TRERF1 BCAT1 TUBB4A SLIT3 MUTYH PRPH NPAS1 ADAMTS6 FOXQ1 C4BPA TMEM59L TNFSF9 TSPAN2 UNC13C ZG16 CLU ATF5 NDRG1 CHI3L1 TNS4 MAD2L1 WFDC2 TLR7 CENPK WHRN LAMA2 MERTK CDA IFT27 SLC46A3 CPE SLC16A3 RNF182 NETO2 ZNF680 CCDC138 MSRB3 FAM111B TTR SLC38A4 FILIP1L NCS1 SLC7A8 SPC25 SLC52A3 PINK1 ZBTB8A IGFBP2 RFLNB DRC12 NRXN3 TAC3 HIP1R PIGY SLC48A1 SOX8 NKD1 HOXB8 APLP1 S100A1 AGAP2 CEP112 AKR1C3 CDK5R1 NUF2 TMPRSS5 CALCOCO1 TMCC3 NCAM1 LGALS1 FANCB WT1 SULT1A3 S100A6 CAPG DLX1 TUBA1A ATAD5 TFF3 MTHFD2 GALNT16 SPSB2 CES3 TXNIP MAP1A IQCE LIFR LYST ULK2 DNAH2 KCNJ12 GUCY2C EPB41L1 TSPAN7 QSOX1 P2RX5 MND1 C5orf34 LEF1 GPLD1 C14orf132 CAPN6 PHOSPHO1 EGR3 GPR37 DUSP2 AKR1C1 AQP1 CEMIP SLC2A10 PHEX MAPT LRP2 HTRA1 KLHDC9 FMN1 PLA2G2A RETREG1 ADAM28 NQO1 ANK1 PCED1B RUMY2 VIM CITED2 POLR3G DNAAF3 ALPG HOXA9 TGFBI TESC GFI1 HIVEP2 SLC16A9 CUBN EFNA3 DPYSL3 NDRG4 FXYD6 PGF KIAA0513 GLMN FAM229B SUSD2 GPX2 NKPD1 EPHA4 ADGRA2 FN1 GPR3 SYNM ESCO2 RGS9 GAL IL20RA NPIPA8 CD82 EDAR ULBP1 PUS7L MGAT5B

Column: 13402_2023_882_MOESM4_ESM.xlsx-CACO-2_Bel_vs_DMSO-ensembl_gene_id
Genes (255): NUF2 HOXB8 TUBA1A KCNH2 FAM229B ESCO2 DACT3 TMPRSS5 SLIT3 MSRB3 OLFML1 CPNE7 HIP1R DRC12 SACS IGF2 ZNF92 RGS9 ATF5 TRERF1 ALDH1L2 CD82 MFSD6 STARD4 KLHDC9 COL4A1 CALCOCO1 ZNF273 PDIK1L SPTB KCNJ12 PCDH1 DNAH2 S100A1 PHOSPHO1 ZG16 NETO2 BRCA2 VIM FXYD6 C3orf18 MTHFD2 DUSP9 DLX1 GLB1L2 AGAP2 CHI3L1 LGALS1 LRP2 GRIK4 NPAS2 GPR3 LGALS3BP ADAM28 LIFR SLC16A3 F5 LEPR SETBP1 LUM EIF3CL PLAGL1 MERTK REPS2 HTRA3 CENPK ANXA1 NRXN3 FMN1 C5orf34 CLU EPB41L1 CD109 CITED2 PUS7L WDR54 DNAAF19 PIGY CEP112 DPYSL3 LYZ APLP1 GUCY2C AKR1C2 PCSK1N MOK ZNF680 EFNA3 CPE MAP1A TXNIP AMN1 PLA2G2A SLC48A1 FOSL1 GALNT16 C4BPA AKR1C1 DPYSL5 TTR PRPH MAD2L1 CA13 PRRT2 FANCB SLC46A3 MGAT5B TM4SF4 CD44 TGFBI TSPAN7 MAPRE3 SUSD2 NQO1 SLC47A1 PGF POLR3G TMCC3 IFT27 NKPD1 DUSP2 FILIP1L TMEM59L TESC LEF1 SPSB2 CFAP263 SLC25A27 NPAS1 CAPG FOXQ1 WT1 BCAT1 EDAR SLC7A4 NPIPA2 P2RX5 CDK5R1 CCDC3 RRM2 RMI1 GAL CES3 KCNN4 IFIT1 TMEM63C AQP1 CKB TNS4 ALPP S100A6 COL9A3 GRIN1 ANKLE1 NKD1 CCDC138 ZBTB8A ULK2 HTRA1 AKAP6 PINK1 SLC52A3 LRFN4 KIAA0513 SLC38A4 MND1 RBM20 S100A4 PLK3 TSPAN2 SLC2A10 CAPN6 SEMA4F CUBN AMIGO2 NCS1 RNF182 SLC16A9 DLL3 EGR3 ETV5 LYST EVL SOBP ADAMTS6 MUTYH ATP10B TTK CDA IL20RA GPR37 ULBP1 NDRG1 NPIPA8 NDRG4 CENPH ZFYVE28 DSCC1 SOX8 C14orf132 BOLA2B TAGLN RUMY2 PCED1B CENPQ TUBB4A TFF3 UNC13C PHEX HOXA9 GFI1 HSD3B1 PUS10 PMEL TRPM6 GLMN LAMA2 SPN IGFBP2 TLR7 FYN SYNM NPHP1 QSOX1 GPX2 GOLT1B RTBDN ASNS FN1 ITGB3BP ARHGDIB SULT1A3 IQCE SLC7A8 EPHA4 LIPC GLIS3 SCPEP1 FAM111B STYK1 HIVEP2 DNAAF3 AKR1C3 TAC3 KIAA0319 TNFSF9 ANK1 NCAM1 WFDC2 STC1 DPEP1 ATAD5 CCDC183 ST6GALNAC3 GPLD1

Column: 13402_2023_882_MOESM4_ESM.xlsx-SW480_CuB_vs_DMSO-hgnc_symbol
Genes (2090): OTUD7A TMEM86A BCAT1 IQCN PAGE4 IGSF10 PTRH1 PDK1 SLC1A1 SOWAHA SEMA5A DOCK4 EN1 SCN9A EFCAB12 LTBR CCDC88B SDCBP2 SORBS1 MBP ADI1 NUCB1 MLLT3 SMPDL3A AREG TTBK1 INO80B AP1M2 DNAJC5G PLCE1 BORCS7 SOSTDC1 ZNF14 SPTBN4 SLC2A6 CXCL16 SHC3 UCHL1 TMEM59L NKIRAS1 SMARCD3 SMIM1 TUBB4A GABBR1 CEBPD RIMS4 CLIC3 TXNIP GJB7 TP53INP2 ASNS MYO1A CDC42EP5 VWCE MT3 ZBTB8A HCFC1R1 IL20RB A1CF LRRC2 SIAE COL4A6 FHL2 NOL3 ASB4 LYSMD4 C11orf52 TIMP2 LAMC3 GNG7 ACSM3 KANK3 FRMD4B CCM2L EFNA2 GBA1 LCP1 NPNT GJA1 IBA57 DNAAF3 DRC9 CGB7 ST3GAL3 ZNF100 CREB3L3 C4orf33 A4GALT DHRS3 PGBD5 GLYCTK ADM2 GPR137B POU6F1 MIA2 FCER1G FOXO1 POU3F2 BEX2 KDELR3 NOTCH3 KCNT1 EDNRA ANP32B PLAT FOS HRC FGFR1 USP35 ASCL2 TPH1 NLRP4 KRTAP3-1 CPT1C SLC2A12 DNMBP SUSD3 TLN2 ADRB1 THBS3 AFAP1L1 BCL2L15 UPF3A ALCAM SYTL5 RTL8B AGR2 BID FAM174B SYN2 DNAH10 ESR1 RGS11 KCTD17 PNPLA7 TIMELESS SLC16A7 ETS2 TPRG1L TCAF2 CRACR2B ENPP2 BLVRB HOXC5 NECTIN3 SPTLC3 SEPHS1 FADS2 SDK2 PAPLN LTK IGSF9B HSD11B2 COXFA4L3 CD14 OCEL1 KIZ NOSTRIN GLCE VAT1L PCSK9 RARB ERLN FGD3 CAVIN2 SULT2B1 ZNF253 COX6B2 RGS12 SRMS SEMA6C CARMIL3 DNER CDS1 GCNT3 ZHX2 CLUL1 BBS10 PLCL1 FGR NAPB PARP16 MAGEB2 NMU IL20RA PARP8 DNAJC28 IL27RA CD3G COMMD7 SCNN1A GOLGA8M KCNK6 HSPBAP1 SPAG4 PLSCR1 CCDC186 FAM13A ZC3H12C G0S2 TM7SF2 RSPH1 LUM MCRIP1 PKP3 CADM1 FGF19 BHLHE41 SOX5 NXPH4 DPP7 CDH16 FLRT3 PADI2 ACAA2 CPNE7 RAB6B DGAT1 GTF2I ERAP1 FGG UCP2 LAMA5 H2AJ COL2A1 FYB2 MUC21 MLXIPL TMEM100 ABCC3 BICDL1 H3C6 ATG4A CAPN12 ELF3 CRYBA4 TLCD3A SRRM3 THRB MLKL SLC16A6 IGFBP2 IGSF8 EPB41L4A TOR1A TYMS B3GALT5 THBD TEX15 SDHAF4 TAOK3 CRABP2 ARHGAP25 TMEM156 CACNG8 PITX3 LDB3 MLPH MMP24 CHMP4C LRRC20 P2RX6 LYRM9 ZNF713 NRXN2 C8orf58 CLMB PTK6 CYP26B1 ACP3 HES6 ESPN ABCC2 ATF4 RIPPLY3 FOXM1 TRPM2 MAK KIF5C RAET1G NRTN TNRC18 CDKN2B TMEM170B IL1R1 DUSP2 CEP290 ARHGAP44 VAV1 TLE2 TMEM121 STUM GRB10 SLC43A2 ITIH3 GJA3 PRSS53 PCYOX1L DHRS4 TMCC2 NRIP1 CCDC152 ADAMTSL2 CYP4F3 CPM PBXIP1 GEM HACD1 NTRK2 C12orf57 SPSB2 TYMP IL31RA IL10RA CCDC191 TMEM205 HSPA2 ADAM23 HIF3A CEACAM19 C5 IL23A MVP CALCB NEK10 MICA OTUB2 NPR2 STARD4 GPR132 PRKCB PSAT1 CHRM4 NXPH3 TENT5B RFK DHX58 SLC19A3 KAT6B GAST STING1 ZFHX2 SPON2 MARVELD3 OLFML3 CDK15 NFKBIA PPARGC1A TTC29 CDKL2 RCN3 SLC43A3 NLRP1 PTPRM TRDMT1 ALDH1L1 RFPL4AL1 MC1R KLF9 NAALAD2 MXD1 FSD1 IL18 ADAMTSL1 ENTPD2 TNFSF10 SNX13 YBX2 ETNK2 NTRK1 ASPHD1 P2RX5 HYCC1 VWA1 GFI1 TESMIN PRSS12 DNPH1 BATF KCNQ5 FGF12 JDP2 KRTAP3-2 IGSF1 BDKRB2 PROCA1 PTPRU CRB2 UBE2L6 LRRC73 WIPF3 ASTN2 KLK11 C2CD4A CALCOCO1 TMC5 KCNS3 TMEM268 PHF2 CLEC11A DNAI1 MROH8 FHIP1A KLHDC9 BMP6 ANK1 PRKAR1B RYR1 MAPK15 SLC18B1 GRIK5 LRFN4 CCDC149 ERC2 MAP1B GPR173 PREB GNAI1 LANCL2 RFPL4A REPS2 SLC43A1 ENHO TFEB CDHR5 KCNH3 BAIAP3 NHS PAG1 GJB1 PCBP3 MAST1 SPTSSB SNPH HLA-F PDE1B RAB9B TMCO4 ZSCAN31 CCL26 TMEM184A S100A1 ZNF483 NETO2 HYI MARCHF2 PPIF KLK8 EHD2 FOXG1 PMEL DIPK2A GNB3 SSC5D SRGAP3 TP53I11 SLC6A9 GABRA3 EEF1A2 ST3GAL6 C1orf116 SPINK7 MSH5 CDH15 TC2N MYO18B RHOD PIK3R3 TNS3 ZMYND11 CDK5R2 CHRM3 CIDEC TDRD1 FOXD4 PCED1B ATP7A ZCWPW1 ARRDC4 MACROH2A2 FOXO6 LOXL4 VKORC1 ATF1 TXNDC16 HOXC8 CCN2 PCDH1 SERPINF1 B3GALNT1 NRG2 TIPARP EPPK1 PLA2G6 PRPH KCNE3 TMEM198 LGMN HSF2BP FJX1 CA5B CKMT1B ATP1A3 DCDC2 PLTP MRPL15 RAB26 CD72 CAMK2N2 DES RIN1 SLC31A2 RASD2 KCNK9 NRIP3 SPANXB1 KCNF1 SLC51B CITED1 WDR31 NMI HYCC2 SLC22A9 FANK1 FLG SEMA6A KRT7 PPP2R3A HS3ST3B1 RNF43 MROH6 SPAG8 NRAP CATSPER1 REEP6 SCN4A BAMBI ZP3 NOXA1 MICAL2 PAH PTGDS FRMPD1 AMBP KITLG GRIN2D ALDH1A1 NBEA BAIAP2L2 PTPN18 GSTA4 CAVIN3 FZD4 PRADC1 REEP2 TMEM74B ACOT2 CCDC159 PROX1 OXR1 CYP4F12 ZFP90 PADI3 SGF29 MOSPD3 ZNF548 NRXN3 DPP4 MCOLN2 CGN MSX2 OXCT1 DLX3 MYO1G DDX59 MOCOS LRRK1 PRKN GARIN1B SLC1A4 TSPAN31 ENPP1 IQANK1 OSBPL7 FXYD7 METRN SEC14L5 OCIAD2 INAFM1 TYRO3 BEX4 CNIH2 PLEKHB1 WIPF1 NDUFB2 ABCB1 EPOR TMEM18 FKBP7 EGLN3 MESP1 MAPRE3 TPPP MAPT LRRC3 ART5 VMAC ABCA2 TTC21A ZSCAN23 TP53I3 SCPEP1 NIPSNAP2 EHBP1L1 KIAA0513 MED16 RHBG SMIM8 ZNF710 CREB3L1 DACT3 SQOR SLC22A3 ATP8A1 PIWIL1 TRIM65 SLFN11 AK5 SOAT2 GRK6 SLC1A2 TIMCC SEMA4G TNNT1 SLC39A5 TAGLN KCTD15 ITGAX NTNG2 TMEM145 KLRC2 PPP2R5B STAP2 SHD HHIPL1 ARHGEF10L DUSP15 COL6A3 CCDC39 AP3B2 TLR5 SHROOM1 NCKAP1L TMEM45B GALNT16 PLPPR2 PXDN ANO1 POTEE RBP4 RRAS ABCG2 ADGRF3 RNASEL ACTRT3 FAIM ANXA4 APOC1 DHRS2 SPATA31A1 MTARC2 IRAK1 TRAPPC6A ENPP3 SESN2 LGI4 CDH3 SPOCK2 CAP2 DNAH7 LMNTD1 EDA BFSP1 NEURL2 OXER1 PKD1L1 RAD21L1 TNFSF13 NPAS3 GRK3 LEF1 SPEF1 CHRFAM7A TPPP3 EML6 ASPHD2 PIGM DDIT4L APBA1 PLEKHH2 RGS4 KCNJ8 CFAP57 RAB3C ARHGAP28 SEMA3G TMEM52 HAUS4 ATF5 UNC5B ADAMTS2 KCNA6 SH2D3C SPANXC TRAF3IP2 MAP3K12 CREG2 CCDC24 TOX3 FAAH MAN1A1 SAMD9 MCM9 LMTK3 KRCC1 NBPF6 TRIB3 KCTD14 PLD6 CEP126 LRP1 MPZ HEPHL1 MYH14 MSANTD3 RNF182 CCNB3 GPR183 APLP1 MPP2 ADM SLC26A11 DPYSL5 IL6R ARSB ECHDC2 ADGRL1 BSPRY WFDC2 TMC4 EFHB RAMP1 CLYBL NPHS1 MDFI TMEM229B ZBTB7C RHOU DENND2C NCAM1 HLA-DPA1 LILRB4 SHC2 ALDH3A1 EBF2 GOLGA8H CDCA7 LPXN SESN3 KCNN3 CFAP74 HEY2 HABP4 GAL3ST2 DHRSX PHACTR1 TNFSF15 GPX2 GARNL3 ARHGAP30 PIP5K1B PDX1 C1orf56 KIF12 PRTFDC1 SMPDL3B DRC12 NINJ2 AGAP2 TLL2 RAC2 MYLIP CDON CUBN ABCA5 CCDC148 ENPP5 RALGAPA2 CBLN1 CELF5 CFAP96 ATP1B2 MAP1A BTG2 PRSS23 PDZK1 LRRC56 LYPD3 RGS10 KIRREL2 PM20D2 COL21A1 EIF4E3 ENOX1 FOXA1 ZCCHC12 NECTIN4 SLC30A3 SERTAD2 PIERCE1 SEMA6B COCH FAT1 PCSK6 CATSPER2 UTRN PITPNM2 POGLUT3 SAMD12 KCNMB4 CORO1A TGFB2 RBM3 ROGDI MVB12B ZNF843 C6orf163 MAP2 SLC29A4 ARL15 SLC66A3 TFF3 BRSK2 TRIM6 CYP4V2 TMEM39B S100A13 GPR39 KLHDC7B GALNT5 SERPINB2 KLC3 ERRFI1 DMTN ZC3H7B ITGB7 AGTPBP1 ADAP1 AJUBA CA11 GOLGA8S SLC4A9 SPNS2 HSPB8 MATN3 A2M KCNQ2 TTLL6 LRRC27 ACOT4 COL11A2 ADAMTS20 PARP10 DISP2 HSD11B1 DDC SP140L USP2 MSMO1 CD40 SUCLG2 APBA2 GBP2 NSMAF SYTL3 SCN3B KRTAP2-3 SOX6 GRTP1 PCP4L1 CPEB3 MAP4K2 CYP4F2 GGACT CPEB4 LMLN TSNAXIP1 PLA2R1 FBXW4 ARSI PDP1 FBLN5 SYNGR1 BRPF3 FGD1 CCNI DLC1 PODXL2 SYN1 CSRNP3 PRRT2 PARD3 LRRC37A3 EVI5L FLT4 PURG PDE5A FGF13 FAAP24 MYCT1 FAM184A PANK1 SH3BGRL MAN1C1 LRRC37A ANTXR2 SPATS2L CD274 DRC8 IFTAP KLHDC7A STC1 LBX2 SLC8A2 OXLD1 DRC3 KIFC3 CABP4 ATP2A3 SERPINI1 ZNF778 ELMOD1 CMBL MYCBPAP FREM2 IFI35 ALS2CL C8orf82 FRMD5 FAM114A1 UGCG COL4A5 CMTM1 CYSRT1 ITGA1 TMEM151A DGKA TADA2A VPS37D MTHFS DPP3 SLC7A11 PSMB10 CLGN FBXO36 SVIL MND1 PTPN13 SLC35D4 GABRA1 GPC5 VEGFA SLC16A9 CYRIA B3GNT7 LMNB1 FCHSD1 PPFIA3 ATRNL1 VILL HGD CCDC146 SHANK1 CC2D2A GNAO1 FAM219A LOXL3 SMPD1 ADIRF GLI1 ZBTB12 OSBPL6 CPED1 EID3 AMN1 CADPS2 BCO2 MUC3A CMTM3 JRKL RDH10 PPP1R15A TDRKH WTIP SLC30A4 FGFRL1 SGK2 ITPKA FBLIM1 ANGPTL6 PDK4 PLEKHA4 SCARA5 HLA-DPB1 CFD MAGI2 BEND3 CPA4 ACTR3C COL5A2 B3GALT1 COMP EFNB3 ABHD14A IFNGR2 MAGEB6 MARVELD1 TMEM8B SLC15A1 RALGPS1 MAN2A2 LYPD1 KCTD12 PCBD2 PALM3 ACKR3 KCTD19 NRGN OASL RNASE1 TAX1BP3 DNAJB5 LAT2 TMEM158 NRROS SLCO4C1 MYORG ADAMTS12 TOX2 SEZ6L2 STEAP2 SLC9A9 FHDC1 SPTBN2 TBX4 MLF1 PCK2 NFASC PSG9 PRAP1 DENND2D RGS9BP SNAI1 IL10 MFAP3L KRT74 FLT3LG RORA TMPRSS5 RSPH4A SLC25A35 PLA2G7 GSN BIRC3 SEPTIN5 LONRF3 SPRED3 RAB3D LGI3 RTBDN HSD11B1L HS6ST3 ACER2 RIMS3 HPCAL4 ZNF438 EFNA4 GREB1L CFAP70 CYP4F22 SULT1A2 MDH1B ECI1 HCLS1 ADCY7 PCSK4 LAMC1 SECTM1 RHOB WNT10B WT1 PID1 HLA-DRA CASP4 PRSS2 RNF32 FAM227A CNTN1 TNFRSF9 DUS3L ZNF287 ROPN1L RASSF4 LCK TMEM141 SCN1A GTF2IRD2 JMJD7 ACSL5 PELO PGLS PELI3 CGREF1 DYNC2H1 TM4SF19 PBX1 LIX1 NICN1 FRY DLGAP3 RUNDC3A ANO8 SRCIN1 FSIP1 COL7A1 HYKK MALL DCHS1 DYDC2 PBLD MAP3K8 INHBE PDZD4 KNDC1 HYAL1 HES2 CPE GNG2 PADI1 E2F5 ITM2B CLDN7 B3GNT9 EYA4 ARHGEF26 PRSS35 STARD5 SNTA1 KCNH6 SERPINA5 KLHL35 BORCS6 FOXL2 ELAPOR1 SYT3 DIRAS1 IL1R2 HECA ADCY1 PAIP2B PCK1 FGA MOV10 WNT4 ALDOC PLCD1 RELL2 LRP2 ABCA7 PELI1 ACAP1 ZGLP1 NEB SERPINF2 CFAP206 KCNC3 GDF9 ECEL1 PLAU ABCG4 ZNF837 CARNS1 PLEKHG1 SLC8B1 TIE1 GNAZ PMF1 PIP5KL1 SRGN TLK1 OR51B5 DTYMK NIPAL2 FNDC10 GSDMA STT3B LTBP4 RAB3A BNIP3L KCNIP2 ZBED3 NHSL1 TMEM47 POLE4 CCDC184 PAK6 CYP24A1 ICAM5 BTBD2 LRRC15 HECTD3 ERBB2 DLL1 SLC22A17 LMOD1 GPR162 BTBD16 SHBG IFI27 VGLL3 DTX3L NIM1K CEND1 OTULINL NME4 XKRX NFKB1 CLCF1 INHBA ST7 SIRT7 ANGPT1 SNAP25 STMN2 WNT11 CORO6 CUL7 HNF4G JAKMIP1 MTHFD1L MAB21L4 ETFBKMT HHAT MYD88 SMAD1 PDE4C ELOVL3 ARHGEF17 PPP1R1A SLC46A3 SMOC2 NKX6-1 GOLGA8N ERFE BCO1 PRR29 IQSEC2 LAMB2 DMKN C11orf71 FIGNL2 CHMP1B SLC4A8 ARL6 LIPC LPCAT2 PAQR5 PSD CACNB4 SH3BGR IDNK CCDC163 STEAP1 TRIM54 IGSF9 B9D2 SCART1 GABRB2 IL11RA AKAP6 APOC2 NAT2 POTEF GALNT7 ACSL1 ALDH5A1 HNF1A NEK6 TENM2 SAMD14 NSG1 TCP11L2 NPL DNAAF1 MAL2 EMID1 IL32 BST2 NFATC4 PLA2G4F TLR10 CACNA1H COL6A2 ASB2 CD24 CNNM2 CLSTN3 SPANXN5 ESAM LIF ACY3 SDR16C5 KDF1 HMG20B SPP1 PRUNE2 VWA3B GRIP2 INAVA SPHK1 CD3D APOD ESRRG TIMP3 MCRIP2 PCSK1N KCNQ4 ARL10 IGDCC4 UGDH TTLL12 MAGEH1 HES7 GPNMB SLC44A5 HSD17B8 PER2 TMOD2 ARC NUTM2A GOLGA8O NIPAL4 GSDMB DHH SBK3 DDN BACH2 SLC9B2 MZT2B KCNJ10 GPR155 PPP2R2B TMSB15A SMARCB1 CD302 FREM1 ITPR1 ONECUT1 CTSV C12orf60 KCNAB3 ALDH3B1 REPIN1 DKK1 CNGA4 GPT2 CSF1R POU2F2 SPA17 GPR160 PROM1 HSD17B1 STK39 CDC42BPG PPARA TTLL9 KEAP1 CYP2B6 HSD17B14 CES1 ATXN7L2 UPP1 BLTP3A BASP1 GPD1 ITIH4 DLEC1 RCBTB2 SCG2 PCBD1 RAB37 IRF7 SYT7 TNK1 NCS1 RHEBL1 IPO4 SEPTIN4 PRODH2 TSPAN7 ADGRB2 ACOT11 AHR SPANXA2 DSEL SMO VSIR PSG1 GINS3 C12orf56 FRMD6 CRB3 PTPN22 GABPB2 EPC2 MAGEC2 SYT5 SLC27A1 KLK1 RASGRF1 ADRB2 MAP6 BEX5 CDX2 WDR17 ZNF233 MYO3B PKN3 SSC4D LEPR CHMP2A NOS3 MEPCE NOVA2 PHGDH ATP2B4 NAGS GPX7 MTUS2 TRIM21 TMTC1 IRAK2 PGF SPOCD1 HMGN2 LRFN3 NXPE3 IL4R CRIP2 GFPT2 PPM1J TTC39B CYLD PPEF1 ZNF76 IFI6 ACAD11 TBX2 KANK1 ANKRD40CL CARD9 TMEM232 MMD KLHL24 CHRNA1 NTSR1 MAT1A ERMAP DNM3 FAM131C DNAH6 RASSF8 GGH ADAMTS9 BAZ1A STON1 LIPA PSPH MGST1 SMG9 SCN3A GRAMD1C ODC1 GRIK4 TK2 PTPN9 WNT3 CYP4X1 EBF1 CRPPA FAM47E-STBD1 COL1A1 ITGA2B BMERB1 YPEL4 KREMEN2 ANKRD6 MX2 KIT ABRACL PDZD7 KCNH2 SLC2A4 LYSMD2 CCDC102A NCOA5 CDH1 SERPINA1 STYK1 LGALSL EFNA3 MYB FADS6 ERO1B RETREG1 CFLAR CENPV ZDHHC19 SPDYC GLB1L2 C3 SUSD4 ANKRD34A DCTD MPP1 THEMIS2 SLC17A7 PLEKHG4B DUSP8 CCDC183 MYO1F SMAGP EEF1B2 LIMD2 DMD SCG3 DEPTOR BCL6 TAAR6 DNAH12 ZNF428 CYP2E1 CHRNA4 DTNA IQCH YY2 LRAT HID1 C1orf21 ENTPD1 HERC3 TMEM160 ASB9 GOLGA6C RAB39A PECAM1 ZDHHC22 POU4F1 BRD1 SFR1 EGR4 HR ERV3-1 CPS1 ARID1B PLAC8 NYAP1 LAG3 STK32B IGSF3 ATOSB RBM11 PPP4R4 FOSL1 DPYD KLF2 TXNRD2 FOXO4 GMPR TNFSF9 KCNK15 GTF2IRD2B TAS1R3 PRKCG SLC25A42 CCDC126 SEPTIN3 STAT6 ZDHHC11B FAM216A ADAMTS7 LAMB3 SULT1C4 PRDM8 HAPLN3 TFAP4 ADAMTSL5 CCNQ COX20 PLPPR4 TEN1 LNX1 PSTK CD70 MYLK4 BCL11B GRHL1 ARSA MPZL2 NOS2 CYTL1 ADAMTS6 PBX4 RAB29 RGS9 MET ZDHHC1 ST6GALNAC3 CPNE8 QTGAL LHX9 KRT20 ANKS4B RASGRF2 SPINDOC SNCB ZCWPW2 SMIM22 TMEM37 TSHZ2 JUNB BBS12 TMEM132B STX11 IFITM10 ATP1B1 COL4A1 LDHD SBK1 NDNF BRWD1 F2 USH1G IL17D ITGB3 UBE2E2 PHF11 SRPX SYPL2 UBXN10 CDHR2 ANKRD9 TINCR ZNF491 AGER TSPAN33 ACVRL1 ATF3 GSTM2 AMIGO2 ST14 CRISPLD2 STAMBPL1 SEC61A2 TP73 UFC1 CYP4F11 NPEPL1 HEXD HOXA13 CACNA1G TRPV3 TMEM63C GPR4 MITF GIPR TMTC3 ADPRH CSAD TGFBI PARD3B CRLF1 CCDC160 TAPBPL PTPRH MPDU1 CHD3 TBC1D2 CALB2 LRRN4 PANO1 MX1 GAL WSCD1 MMP17 BCORL1 AVEN PRNP FN1 ZFP36 WIPI1 FGF9 DPPA2 CDKL5 PTGS1 CMKLR1 TMEM44 PRICKLE2 SYP FIZ1 MZT2A UNC13A MGLL APOH SAMD9L DIS3L SLC45A1 HLA-DMB PDGFRL GPAA1 TAC3 DUSP23 ATP8B3 ABCB4 SIRT1 AGPAT4 GHR EVPL NKAIN3 RND2 KIFC2 LIFR L1CAM EML2 LANCL3 RECK FAM174A CCDC198 GBE1 MYO19 ZNF608 OBSL1 SEMA6D ASGR2 CYP1A1 CCNB2 BSN CARMIL2 CXADR TBX3 GPC2 FXYD1 FAIM2 DISP3 SCIN CALY CABLES1 RAMAC GGT5 EPCAM CHTF8 ARHGAP18 MAPK8IP3 EGR2 SOCS2 PLEKHG6 CPT1B STAT5A JARID2 CFAP210 OLFM2 TNNI3 MAP2K6 LCE1F CDK18 MBD3 DNAJC25 ACHE EVA1A MICALL1 ZNF385A GRID1 APOBEC3B MAGEC1 CHST6 MARVELD2 C3orf18 MIER2 FN3K FAM229B C6orf15 HAAO TFDP1 AGMAT PCOLCE FOSB BMF C2orf81 FGF23 C7orf57 VWA5B2 ADAMTS13 CNFN DFFA VSIG10 GSDMD PRDM11 LYPD6 STC2 ANAPC16 KBTBD8 NCMAP SARDH C11orf96 IL1RAP GRN HOXC11 TRABD2B KRT36 NDRG4 DSP TUBA1A GPX3 ALPG ACYP2 KRT83 PCYT1B EHF UCN STOX1 DSC2 SLC52A3 EOGT SYDE1 WBP2NL SERPINB8 SCAMP5 NLGN3 C19orf12 MPZL3 ULK2 SLC25A27 CYP3A5 TPP1 RDH5 MPP3 DLX4 GOLGA6L9 RCC1L SLC7A4 EPS8L1 CRYZL1 NR4A3 SUMO3 JPH3 FRG2 HPSE GBP5 SCD5 ASMTL ANKRD1 STMN3 INSIG2 PPFIA4 CST7 PIK3IP1 INPPL1 AKT3 PHOSPHO1 AHSG ZNF365 NUPR1 DDIT4 SERPINB5 ZMAT3 ZNF785 HLCS KIAA0319 MMP2 SIGLEC1 MAPK8IP2 GPR176 DUSP10 TENM1 CBX7 LYST HSBP1L1 SCN4B SAT1 ABLIM3 DKK2 PKHD1 LY6G6C AMOTL2 HEYL PRR22 P3H2 NR3C2 LRP12 GDA CYP20A1 TJP3 JADE2 ARSJ AXL MAPK8IP1 PCDH9 MYBL1 JAKMIP2 RASGEF1A CBX5 HMCN1 KLK4 GFY ECPAS EPB41L1 PTGES TEKT3 DNHD1 ZC4H2 METTL27 CCDC116 APOL6 TP53INP1 KIF21B NNT RAB11B HYLS1 NLRX1 ABCD2 HMGA2 LAIR1 HNF1B SOWAHB SERPING1 NAT16 HMOX1 DENND1C SYTL2 ARL4D ARMH4 CYB5R1 CBS SNAI3 FGD6 SPR GOLGA6L10 EFCAB13 MSRA GATA6 PDGFRA EMP3 TMEM50B NR2F1 ZNF540 DNAI3 EGR3 CFAP61 RASL11B NEK5 NR4A1 PTGR1 ZBTB8B ST3GAL5 LZTS1 CHAC1 ST8SIA1 SCARA3 PRRT3 HPDL CILP2 CEP85L ASAP3 C9orf72 FAT4 ABCG1 FEZ1 BTBD6 DNAI7 PRAF2 TMEM175 DYSF MAML3 TNNT2 SLC38A1 C1QL4 SYNPO KIAA1210 IRX2 ARTN PIF1 FBXO6 HLA-DQB1 CHRD GOLGA8K ZNF254 SLC4A5 MKX EFHC1 HHLA2 PTP4A3 PLCXD2 DAW1 MEMO1 GABRQ FTCD HIVEP3 ATG2A COL8A1 PLA2G15 ANKRD24 KLK7 HKDC1 SPANXD SDSL TLE4 RUNDC3B HOXD9 SELENOP PHF19 TEX19 MYCN PLA2G4D GTF3C6 LRRC4B FAM217B CREM HNMT IQUB ANXA3 RUBCNL STON2 CRYM PARM1 ISX ATP8B2 SAMD5 LETM2 ISL1 USP18 ALDH1A2 KRT23 SLC5A5 IGFBP5 RGS16 H1-6 CLDN11 MYOM1 PHETA2 AOC3 RABEPK PRDM1 SUSD1 LIMS2 CCDC68 PROCR GOLGA6L7 GRIN1 MBNL3 SELENOM KISS1R ENTPD8 LACTB CLSTN2 S100A9 FBXO2 TMEM92 KATNAL1 YPEL2 TGFB1I1 SLC12A8 LIPT2 ZXDA CA2 VWA5A STXBP5L PARVA GPCPD1 ARMC5 PLCG2

Column: 13402_2023_882_MOESM4_ESM.xlsx-SW480_CuB_vs_DMSO-ensembl_gene_id
Genes (1869): TMEM160 TYRO3 STYK1 SYTL5 KNDC1 ABRACL EEF1A2 HPSE MAN1C1 STEAP1 ARL15 NSG1 JAKMIP2 ALDH1A2 HYI ATRNL1 CDON TBX3 PCDH1 OSBPL6 SPANXN5 ARID1B CHMP1B LYST CST7 ADM NLRP4 LGMN NRG2 LYPD1 ITPKA VILL SHD NKIRAS1 MMD DEPTOR GPT2 CCNB2 DUSP15 ITIH3 EFNA2 LGI3 MND1 KREMEN2 SPTLC3 RNF182 SPTSSB SEPHS1 RAB3C ANO1 ZC3H7B SEMA3G MAL2 HMOX1 SYTL2 HEPHL1 CD70 TMEM205 AP3B2 FCHSD1 DLC1 FGFR1 TXNRD2 SLC9B2 ATF4 AMBP FOXD4 WSCD1 JMJD7 NIPAL2 SERPINI1 NXPH4 LYPD6 SIAE USH1G TMEM145 SPATA31A1 HEYL ABCA7 DMD ERAP1 FOSL1 ERC2 LCP1 DYSF DTYMK LAMB3 CGN PHF11 PRDM11 CPM PDGFRL NR3C2 ATF3 SLC8B1 COX20 CARNS1 TPPP3 DYNC2H1 HYKK ACER2 STAT5A MFAP3L SLC43A1 PSAT1 PPEF1 PTK6 MPP2 PCBD2 MAGEC2 FAT4 TMEM232 NNT SLC43A3 GRID1 NMU ACTR3C PPARA LRFN3 ANKRD1 BASP1 FGD1 AMN1 FZD4 C1orf116 KRT83 ENPP5 ATP8B3 ADAMTS6 SLC25A35 CCDC148 CFAP210 FGA ZNF287 CA5B SYT5 JUNB ACOT11 SYNPO PSPH LYPD3 MAN1A1 TP73 MAP2K6 IGDCC4 GPR4 PROCA1 CDS1 PTPRU SERPING1 EFNA4 CD40 RAC2 SPOCK2 KIFC2 SPANXD MYO1G FBXO36 UGDH AP1M2 AHSG EFCAB12 GINS3 CDH15 PLEKHG1 GABPB2 TLE2 ANTXR2 FANK1 KIFC3 HES2 TMEM47 TENM1 FN1 MZT2B PAIP2B ZNF438 PKN3 FBLN5 PPP2R5B PLEKHB1 STT3B TMEM59L RHOD ADAM23 MAGEH1 SCAMP5 KLHDC9 PRPH PIK3R3 CDCA7 DNAJC25 RNASEL MOSPD3 ZC4H2 UBE2L6 PLAU CATSPER1 MTHFS TMSB15A HSD11B2 STC1 GREB1L CHRM4 UNC13A RAB11B NCAM1 NTSR1 CRYZL1 DNAJB5 KANK3 MAP1A FXYD1 IGFBP5 PLEKHH2 CARD9 DNM3 CHD3 TNFRSF9 TAC3 MTHFD1L KCNQ4 NICN1 CYP4F12 LIPT2 TEX19 BCO2 SCD5 NHS LAMC1 CYP3A5 EFHC1 GLCE LRAT MGST1 CREG2 NRROS ANP32B MBD3 GBP2 TRPV3 SULT1C4 YY2 GOLGA8K KCNK6 SLC8A2 MICALL1 ZNF778 COL21A1 TRAF3IP2 LIX1 SHROOM1 KRT7 ISX TRIM65 PLSCR1 ATP2B4 UFC1 GJA3 HSD11B1L ACOT4 ATP1B1 NEURL2 ACAA2 SEMA6C NCS1 CGB7 POU3F2 SHANK1 HCLS1 ETS2 GRTP1 OLFML3 FHDC1 ABCA5 TGFBI ACSL1 THBD LCK RARB PLA2G4F ARTN FRMPD1 RCN3 IL10RA C8orf58 GABRQ TMEM229B MPDU1 MMP24 GPC5 ZNF254 ZNF233 CCDC116 SLC44A5 PTGS1 ITPR1 LRP12 LIPA KCTD17 CDKN2B ACSM3 HABP4 CADM1 ARHGAP25 MPP1 CCDC159 PLA2R1 ATP1B2 GNAI1 PXDN DKK2 SLC18B1 ZNF14 TENM2 G0S2 MMP2 PDZD4 FOS SHC2 SPNS2 CEP290 ARL10 EGR2 KCNJ8 RAB37 NAGS PTRH1 MYO1F TNFSF9 TFF3 PLD6 SUSD4 SH2D3C ANKRD6 KLK1 FADS6 PELO TMTC3 NAPB WDR17 RIPPLY3 LONRF3 KIT CYB5R1 CAP2 PRAP1 TYMP BTBD2 BMF FLRT3 DNER GTF2IRD2 EDA RND2 HGD TTC21A SMIM8 ACHE TMEM44 APLP1 IGSF10 MSX2 HS3ST3B1 TMEM158 RIMS3 NRIP1 BAIAP2L2 SYNGR1 PGBD5 SFR1 HYCC2 SAMD9 SLC31A2 KCTD14 BMP6 ANKRD34A BLTP3A CRABP2 TRIB3 SLC52A3 FGD3 FAM184A WBP2NL GABRB2 ZDHHC1 KIRREL2 SVIL ZFHX2 TMEM156 RAB6B FGG ECI1 ZNF385A CPED1 GALNT5 CPT1B HR ABCB1 NKAIN3 KCTD12 RASL11B NCKAP1L MPP3 SCN9A VAV1 ZNF491 BHLHE41 A4GALT GSN SEMA6B PTPRM COXFA4L3 FAM13A KCNA6 TBC1D2 TMEM175 SMAD1 SLC1A2 ANXA4 TUBA1A ARL6 ARL4D ERMAP PLAT PDP1 TJP3 RALGAPA2 PDE4C RAB9B SLC12A8 PDK4 ALDH1A1 PDE5A IGFBP2 TUBB4A ZBTB7C PNPLA7 GRIN2D NPNT ADAMTSL2 BST2 PECAM1 SHBG KANK1 GRHL1 DOCK4 XKRX HKDC1 TMEM121 SECTM1 ERLN TSHZ2 RASSF8 ACSL5 PIGM EPS8L1 MC1R KIF12 ATG4A PRICKLE2 BCL2L15 PCK1 RHOB PCBP3 CYP1A1 KIF21B PRADC1 TAGLN A1CF MYH14 BAIAP3 BEX2 GJA1 BTBD16 ESPN CRIP2 C11orf96 PIERCE1 MAGI2 ANKRD24 RAB3D EFHB CDH16 USP35 ELOVL3 SAMD9L SMPDL3A RIMS4 RUNDC3B CENPV TMEM198 ATF5 DHRSX RHBG PLCXD2 ENOX1 EGR3 TRIM54 PPM1J GFPT2 KIAA0513 CDX2 CORO1A CYP4F3 GRIK4 ICAM5 NBEA LAT2 FGF12 KRT36 CPE IGSF1 NETO2 EML2 PDX1 GPR162 TP53INP1 RNF32 LIPC AMIGO2 ARSA GRN RFK COMP PAQR5 HEY2 FGR LETM2 CITED1 NR4A1 DPYD LDHD PPARGC1A PAG1 DFFA RTBDN ERBB2 ONECUT1 FBXW4 GPAA1 FRMD4B EGLN3 POU4F1 MRPL15 KLK11 ALDH3B1 TRIM21 C12orf56 TCP11L2 HMGA2 TEN1 FAT1 ALDOC JADE2 CALY BRD1 C9orf72 UPP1 RSPH4A SCARA5 SOX6 NLGN3 BIRC3 A2M ITGB3 B3GALNT1 ENPP3 GATA6 FADS2 GSDMA MEPCE PRAF2 PTGR1 DCHS1 FOXG1 SBK3 HECA KCNH3 PLTP ASTN2 VGLL3 TP53INP2 HAAO CYP4F22 RFPL4AL1 TSPAN33 IL11RA TTLL9 CDK18 STX11 STARD5 NDRG4 ZCWPW1 ZNF548 PSD TMEM18 ATP1A3 TAS1R3 SLC25A27 TIMELESS BRSK2 CIDEC DLEC1 CREM AREG LOXL3 FN3K GPR183 MCOLN2 TOX3 COCH INPPL1 BBS10 APOH HID1 NINJ2 ZNF365 MAK CPEB3 SUCLG2 ASPHD2 TBX2 MIA2 SBK1 AGR2 AGMAT LAMC3 B3GNT9 DNPH1 COL5A2 ARHGAP30 DAW1 NEB GJB1 STEAP2 REEP6 S100A9 KRT74 SOSTDC1 STON1 LMLN PDGFRA CRB3 SMOC2 SP140L PRRT2 LRRC2 ABLIM3 TNNT2 KCNC3 C11orf52 IL23A PHGDH TRPM2 ATP8B2 GFY PRDM8 CCDC24 SPRED3 DNAH6 SUSD1 NTNG2 HES7 RASGEF1A DPYSL5 SPANXB1 NR2F1 CEND1 EHBP1L1 SCG3 CBX7 IL17D CD24 KATNAL1 TOR1A TGFB2 GCNT3 KCNH2 ACYP2 TK2 PPIF GOLGA8H SOWAHA TSPAN31 KLHL35 IFI6 RGS10 CFLAR DISP2 WIPF3 EHD2 TMEM39B DNAH12 RGS16 SPDYC GRIK5 PCSK1N NEK5 ACOT2 OCEL1 RDH10 MVB12B LGALSL ODC1 LANCL3 ZGLP1 CLSTN2 ADAMTS20 NUCB1 GTF3C6 HMG20B TM7SF2 PROX1 MIER2 CYP24A1 APOC1 ADRB2 RNASE1 ITM2B TSNAXIP1 AGPAT4 MITF KLHDC7A IL20RA PROM1 EPB41L1 SYTL3 SESN3 CHAC1 IFI35 RUNDC3A GGH ABCG2 HHIPL1 PAH FLT4 GLB1L2 GLYCTK NDNF SCN4B BAMBI APOBEC3B ERRFI1 HS6ST3 KCNMB4 ITGA2B ABCD2 DPPA2 DUSP10 CGREF1 ALDH5A1 CYP2B6 MCM9 EPB41L4A P2RX6 WNT11 TYMS CD14 FOXA1 TNS3 ZNF843 MPZ ZNF76 SEC61A2 PIK3IP1 FOXO1 RAMP1 IL18 SNAI3 CLCF1 ECHDC2 CREB3L1 F2 DDX59 SLC29A4 DNAJC5G ROGDI PARVA LRRC15 STC2 CNNM2 FGFRL1 SLC5A5 IQSEC2 ARHGEF10L PKHD1 CPNE7 ANGPT1 TNFSF13 ARHGAP28 VSIG10 FBXO2 MAGEB2 FAM174A SLFN11 SOAT2 SPHK1 RBM11 CELF5 SDCBP2 GGT5 EPOR SLC17A7 TDRKH HPCAL4 RASGRF2 FAM174B PLCD1 FOSB FAM47E-STBD1 DYDC2 OXCT1 LUM CAMK2N2 GALNT7 LPXN NRXN3 COL2A1 FLG ATP2A3 TTC29 HES6 PADI2 NUPR1 UTRN GPX2 TNFSF15 LRRK1 ACY3 HSPBAP1 HMCN1 DPP4 KLHDC7B ENTPD2 SPON2 RAET1G KISS1R PLEKHG4B SNAI1 TSPAN7 SSC5D HNMT SCPEP1 ZNF483 SLC16A6 LMNB1 NEK6 B3GNT7 GRAMD1C KCNK15 YPEL2 EMP3 CC2D2A NMI NME4 LCE1F DRC8 CD274 BID VKORC1 MAP2 MDFI HYCC1 CPEB4 CCDC126 ATG2A HSD17B1 MAP4K2 HSBP1L1 C7orf57 BLVRB ENTPD1 TIMP3 RASSF4 IL1RAP PRR22 DCTD EGR4 STON2 GPR132 CYP4X1 SLC1A1 SULT2B1 CDK5R2 NOXA1 RELL2 PID1 ZNF785 CBX5 MARVELD1 B3GALT5 BEX5 MAP3K8 MOV10 PAPLN CHMP2A PELI1 ARHGAP44 ACAD11 ECEL1 THBS3 MLXIPL LZTS1 EYA4 IL31RA ZHX2 CDC42BPG C4orf33 HAPLN3 ST8SIA1 SCN1A ESAM LTBP4 ABHD14A MAGEB6 HOXC8 GSTA4 DTX3L IL1R1 PDK1 MGLL ASNS PCED1B ARHGEF17 DDIT4L SEMA5A SLC2A12 ENHO VAT1L MX2 SRGAP3 ANK1 GABRA3 GFI1 AOC3 GAL PRDM1 GBP5 GJB7 DNHD1 BCL6 LRP2 GNG2 RASGRF1 YPEL4 CABLES1 TM4SF19 SEMA6D GTF2IRD2B GLI1 ZP3 ANXA3 FJX1 FAM216A PPP1R15A CDH1 CCDC39 SMARCD3 ZBED3 ADCY7 BBS12 NEK10 CHRM3 FBLIM1 OXER1 FGF19 RBM3 ATP7A KCTD19 RHEBL1 PCP4L1 PELI3 B3GALT1 GPR137B SERPINB2 SCARA3 ZNF608 ARHGAP18 CHMP4C TMEM170B ADRB1 MICAL2 NTRK2 IRX2 ADIRF SERPINB8 ABCC3 GBE1 ALS2CL TTLL6 ADAMTSL5 APOD SNAP25 NFKB1 SMO SULT1A2 GSTM2 PCSK4 ESR1 USP18 RGS4 IQUB LRRN4 GRB10 PLA2G6 MAST1 GPR173 ELMOD1 KCNT1 ESRRG MYO3B LYRM9 SERPINA5 MLPH HIF3A TINCR CCDC68 C5 MSANTD3 SLC22A3 SPTBN2 DSP TTBK1 C1orf21 ROPN1L EFNA3 SLC22A17 ATF1 INHBA ITIH4 KITLG PRKAR1B PCYOX1L PURG SIGLEC1 NOTCH3 DUSP2 GRIP2 PTGES NPAS3 LRRC73 COMMD7 GPR155 MTUS2 TMCO4 ADM2 RORA ABCA2 POU2F2 VWA1 EIF4E3 SIRT1 GOLGA8O RGS11 CILP2 ABCG1 PCSK9 PDZD7 ST3GAL5 RGS9BP TTC39B HNF4G ARSJ TFAP4 STK39 NCOA5 FXYD7 PKD1L1 ASMTL ANAPC16 OCIAD2 COL4A6 FAM219A CHST6 PM20D2 SEMA4G CORO6 JDP2 SERPINB5 KEAP1 THRB NBPF6 TFEB MAPK8IP1 PBX1 ZNF428 RABEPK ACTRT3 BTBD6 TLR10 MKX MROH8 CDKL5 EPPK1 GMPR KLC3 PARP8 EVI5L GOLGA8S ARSI SNCB ABCC2 POTEE SLC4A8 C3orf18 NTRK1 PLA2G4D BSPRY GHR BRPF3 BSN TIPARP LAG3 IL6R CUL7 NRGN RECK LANCL2 PRUNE2 LMTK3 UBXN10 AFAP1L1 NIM1K ENPP1 MYLIP GNAO1 LRRC4B TMEM45B HOXD9 FIGNL2 C6orf163 MVP CMTM3 PMEL EFCAB13 SCG2 HSD11B1 TNRC18 PLCG2 MOCOS TP53I3 PGF JAKMIP1 TRDMT1 EVPL CADPS2 C11orf71 SERTAD2 STAMBPL1 MUC3A PCBD1 SYPL2 MLKL MYOM1 BACH2 RAD21L1 SH3BGRL CBLN1 CMBL SLC30A4 NKX6-1 MLF1 KCNH6 SMG9 JARID2 COL6A2 SCART1 LEF1 CDH3 DNAAF3 RGS9 ATXN7L2 PRKCG LMOD1 SLC25A42 METRN CYP4V2 DHH ADCY1 HRC TEX15 MYB OASL ZMYND11 CKMT1B PIP5K1B SPA17 ST6GALNAC3 ULK2 TRAPPC6A FLT3LG C1orf56 MALL PBX4 ADAMTSL1 SPINK7 SEC14L5 GAST ANKRD9 ZC3H12C CAPN12 MYO18B DMTN PRSS35 FAM217B CPA4 DRC12 CASP4 MATN3 KCNF1 BCAT1 MZT2A CACNG8 CHRNA1 TTLL12 SLC46A3 CNIH2 TNFSF10 CCDC102A MEMO1 SLC6A9 DHRS3 MAT1A TLR5 CACNB4 FOXM1 CD3G ADPRH PANK1 TMEM8B TLN2 C12orf60 PTPN13 ASGR2 VWCE COL4A5 SLC19A3 PLCL1 PARD3B PROCR DLX4 BDKRB2 RRAS MPZL2 TMOD2 SPATS2L HHLA2 SOCS2 UGCG FEZ1 CACNA1H DPP7 UNC5B GOLGA6C SLC15A1 PSG1 UCP2 CPS1 PPP2R3A SRMS STK32B CLIC3 CHTF8 PGLS CACNA1G DUS3L PSTK GARIN1B ST7 CYP26B1 RASD2 CXCL16 MARVELD3 SNX13 DDN MPZL3 CCDC152 BTG2 SLC51B SAMD12 KIAA1210 ST14 NLRX1 STARD4 S100A13 PIP5KL1 PCYT1B CCDC88B STMN2 PTPN22 CLDN11 ACKR3 LGI4 NAT16 DNAI1 ZBTB8A CEACAM19 PARP10 KLK7 HECTD3 ZCCHC12 ASB9 MAN2A2 SMPDL3B MAP6 FREM2 BRWD1 GDA C2CD4A CRYBA4 MDH1B DTNA RCBTB2 SNPH SIRT7 KCNK9 NCMAP SUSD3 TMEM92 PRSS53 TXNIP APOL6 CRLF1 KCNQ5 SYT3 SLC1A4 LRFN4 NRTN SH3BGR CDKL2 SLC45A1 HNF1A PITPNM2 CBS CMKLR1 ST3GAL6 PREB RBP4 CLGN MYO1A PLA2G15 WNT4 EBF2 NUTM2A KCNIP2 ITGB7 KLRC2 CATSPER2 HCFC1R1 BEND3 GRIN1 NPL COL8A1 MAPRE3 GPR39 ZDHHC11B GDF9 LRRC37A3 AHR KCTD15 KLF9 CCNI HPDL ASCL2 KCNE3 OXLD1 DES PLCE1 ANO8 NSMAF CCDC149 GALNT16 SPAG4 PHACTR1 CSF1R ADAP1 DNAAF1 BEX4 SRPX VMAC GPCPD1 AKAP6 PDZK1 BATF EHF DMKN SPANXA2 GPC2 IL20RB PSMB10 TLL2 CCDC183 PAGE4 WDR31 NOS2 CCDC146 ZDHHC19 LNX1 MAP1B KLK8 SGK2 CD72 SCNN1A EMID1 SORBS1 AXL SPAG8 DCDC2 CD3D APOC2 TIE1 RALGPS1 PARM1 OBSL1 CEBPD MAML3 CA2 TMTC1 NXPE3 GNG7 SPEF1 ADAMTS9 NIPAL4 HLCS SLC16A7 NFASC DLX3 FHL2 SOX5 INO80B COL7A1 CPNE8 IL32 INHBE VEGFA DACT3 HOXC11 OXR1 UPF3A BCL11B NRIP3 TFDP1 TLK1 P2RX5 C8orf82 MXD1 MSMO1 MAPK8IP2 PCDH9 C3 DUSP23 TMEM151A FOXL2 MBNL3 STOX1 ITGA1 DIRAS1 TMEM63C TAX1BP3 PRRT3 TMEM86A GIPR FHIP1A CFAP96 PARP16 VWA3B GPR176 ITGAX SLC7A11 REPS2 S100A1 OTUD7A CCM2L SEZ6L2 CXADR FAAH CRISPLD2 TPRG1L TXNDC16 SNTA1 RSPH1 PITX3 SYP SOWAHB CPT1C BNIP3L UCHL1 NPR2 NAT2 GRK6 RAB39A REPIN1 DENND2C SCN3B LYSMD2 ZBTB8B SLCO4C1 ZFP90 VWA5A DHX58 MBP EFNB3 SEMA6A MX1 FAIM2 CD302 PBXIP1 KCNS3 PODXL2 EBF1 HOXC5 ZNF713 MET HAUS4 NRAP CALCB ZDHHC22 BFSP1 FAM227A ARMC5 ENPP2 WIPF1 MYCT1 ELF3 CABP4 ETNK2 IGSF3 CYLD ZSCAN23 CYP20A1 TMEM141 LRRC3 TMEM74B PRKCB CEP85L TRABD2B TIMP2 IRAK1 C12orf57 MYLK4 SLC35D4 HMGN2 HYAL1 LRRC27 ADAMTS7 LYSMD4 SLC4A5 MAPK8IP3 SLC39A5 SLC38A1 PRNP SDR16C5 SPOCD1 RGS12 KIAA0319 LBX2 TMEM184A SRRM3 POTEF TLE4 POLE4 DNAH7 LOXL4 ART5 FCER1G THEMIS2 C19orf12 SYDE1 HSPB8 PRTFDC1 GTF2I SCN3A FREM1 WNT10B SHC3 RIN1 IRAK2 PMF1 NFKBIA ENTPD8 LEPR IGSF9B LTBR GEM KBTBD8 SDK2 ZCWPW2 TMCC2 IBA57 PTPN9 PHOSPHO1 EN1 HSF2BP ATP8A1 ALDH1L1 TMEM37 DGKA DENND2D AGTPBP1 DKK1 ST3GAL3 SMAGP B9D2 PRODH2 FGF9 STAP2 ARSB IL10 ZMAT3 TPPP SLC30A3 ZNF253 CYP4F2 PARD3 IGSF9 LIF ALDH3A1 RYR1 SLC26A11 GPR160 VWA5B2 EOGT NDUFB2 SMIM1 EML6 BAZ1A EID3 KLK4 FAM114A1 LTK DHRS2 ASPHD1 AGAP2 SYT7 MYCBPAP PBLD TPP1 PER2 BCORL1 NXPH3 ZNF710 TIMCC ABCB4 TMC5 ERV3-1 ARRDC4 NOS3 CUBN SAT1 MAP3K12 L1CAM TMEM52 IL4R ALCAM FKBP7 GARNL3 SYN2 FAIM SYN1 CDK15 SDSL CA11 C1QL4 INSIG2 KRCC1 SMPD1 RFPL4A CLYBL PSG9 SPSB2 ANGPTL6 DNMBP PPP1R1A TNNI3 IDNK UCN STMN3 SRGN FIZ1 SLC4A9 EPC2 REEP2 CRB2 C2orf81 JRKL KLF2 IL1R2 FGF13 AMOTL2 LRP1 SLC16A9 GPNMB COL6A3 PTPRH FGD6 GNAZ RAB3A CYTL1 SAMD14 KDELR3 UBE2E2 FOXO4 HYLS1 CLMB TNNT1 MESP1 LHX9 NLRP1 PLA2G7 MMP17 CCDC160 HOXA13 FSD1 MYD88 CCL26 SPP1 COX6B2 ACVRL1 EPCAM OLFM2 CNTN1 TMPRSS5 GPD1 SLC7A4 KCNN3 LAMB2 RNF43 SCN4A FRY ZFP36 ATOSB FAM229B MT3 COL1A1 PTGDS DDIT4 AVEN WT1 ZXDA SLC9A9 TAPBPL PRSS12 LIFR KCNJ10 CHRNA4 PPFIA4 GABRA1 FAM131C SLC22A9 SCIN STAT6 LPCAT2 CNFN PPFIA3 USP2 NOVA2 FBXO6 PPP2R2B SARDH DLGAP3 TMEM132B DPP3 EVA1A CMTM1 LACTB OR51B5 PLEKHA4 DSC2 TBX4 KCNAB3 TMEM100 IQCH RDH5 SPTBN4 SMIM22 PCSK6 POU6F1 NOL3 VPS37D HIVEP3 COL4A1 AJUBA ABCG4 TGFB1I1 SPANXC FGF23 LIMD2 LRRC20 GSDMB DENND1C OSBPL7 CTSV TP53I11 AK5 DIS3L CLEC11A CSRNP3 SUMO3 HSPA2 DRC9 WFDC2 TEKT3 PLEKHG6 DDC CRYM ZSCAN31 LAMA5 ARC NYAP1 CLUL1 STXBP5L ISL1 FSIP1 TDRD1 EDNRA E2F5 JPH3 MYCN ASB4 TRIM6 NPHS1 PCOLCE GNB3 CDHR2 SPR CSAD TOX2 CREB3L3 SLC27A1 CCNB3 MAGEC1 MYBL1 GPX7 CYP2E1 GGACT FRMD6 LDB3 ZNF837 IGSF8 ZNF540 PHF2 CNGA4 GPX3 TPH1 PLAC8 WTIP TAOK3 NHSL1 CALCOCO1 PDE1B PRSS23 PIF1 MLLT3 TAAR6 PKP3 FRMD5 SAMD5 RAB26 CYP4F11 CHRD NRXN2 PHF19 KLHL24 NR4A3 LIMS2 WIPI1 HSD17B14 PTPN18
